Source: Rummagene, which extracts columns of genes from supplementary tables. Genes are given as human symbols even where the study used another organism, and not in the table's order.

Genes (20): RASSF9, AP2A1, RUSC2, AP2M1, COPB1, TSC2, PHLDB2, PRKAR1A, CLTC, PTPRJ, FERMT2, DYNC1LI2, RABGAP1, PTPN13, AKT1, PDPK1, TAOK2, MTOR, ARCN1, PPP2R3A
Column: gb-2007-8-7-r142-S6.xls-sheet2-Unnamed_1
Caption: or d-siRNA targeting the AP2M1 gene. Twelve wells within the same row of a 9**6**  Additional data file 6Nucleotide sequences of the designed primers for the two independent sequences used to target the 21 high confidence hits as well as the sequences of the expected amplicons  Click here for file

Genes (1827): RAB5B, TJP3, CAPN6, RIMS3, CDC42EP1, FIG4, RASSF4, ROS1, INPP4B, SNX18, ARHGEF3, ARHGEF16, MICAL3, ARHGAP18, STK17A, DVL2, CABP4, ALPK2, SYN1, PPFIA2, RAB3B, DLG4, SGK2, MYO9B, MICAL2, PLA2G4A, CCNL2, FKBP15, CCNC, KIF5A, CNTD1, SNAP23, OSBPL9, ARHGEF26, GNAT1, INPP5F, GRK4, LMO7, RIN3, STRADA, USP21, CNKSR2, PRKRA, RND1, USP25, TP73, MAP3K10, AP1G1, STK24, SFN, TAOK3, ARHGEF39, TP53BP2, ANKFY1, SPATA13, ACVR2B, HSH2D, CDK6, GLMN, USP2, RASSF2, CDKN3, ARHGDIB, WDR1, DOK2, CPNE6, PHKG2, UBE2L6, STK39, ARL6, ANXA6, DEPTOR, PRKCD, KRAS, PKMYT1, TNNC1, ANXA5, ARHGAP12, RHOC, CIB2, RPS6KA6, ARHGAP15, VAV1, VRK2, WDR87, CAMK1, FGD5, BUB1B, RASL11B, DUSP2, PIK3C2G, PITPNB, DBN1, RAB34, ROPN1B, NKIRAS2, PLK4, RHOT1, PLCB4, TLN1, RAB33B, TNKS, WWP2, STK31, MAP4K3, LIMK1, CLK1, CHN1, DOCK1, RAB9A, KIF5C, RAPGEF1, AKT1, SGSM3, ANKS4B, RGS19, CALML3, DYRK3, DMWD, PDE7B, KIF1A, PTPRF, PLEKHA5, BCAR1, HIPK4, SOS2, PTPN3, CLTC, TNNC2, ASB6, CLTCL1, CDK4, PLCG1, RABGGTA, PDE2A, MAST3, UBA3, DLG3, RASA3, ASB13, USP8, PPP2R5B, CSNK1A1L, STAM2, DUSP7, SLA, ARHGEF9, CPNE9, RERG, ANXA11, CCNH, DRC8, RASL10A, MTMR6, PTK6, PFN2, CCNB1, UBASH3A, PPP2R1B, ERBIN, CDC42EP3, RGS8, FCHSD1, RASSF9, STK38L, RAPGEF3, APPL2, SH3GL2, MX2, GNA15, AURKB, IQGAP2, PPM1F, BLK, RHOBTB3, KIF24, GRK3, MAPK4, DAB2IP, USP18, MCF2, PPP3CA, DUSP8, OSBP, DEPDC1B, HCK, CDADC1, CPNE3, ANKRD23, PIP4K2A, CCNA2, PITPNM2, SLA2, RABAC1, MYO1E, IQGAP1, RAB1B, RRAGA, USP10, IPO11, USP9X, ITSN2, STAP1, MYO3B, CDK8, LIN7A, LMTK2, FGD2, STIM2, STX16, APPL1, TIE1, RPS6KC1, PRX, PLK2, TRIO, UBE4A, NEK9, HECTD3, CALB2, DOC2A, APBA1, MLKL, DLGAP3, SOCS2, ADCY8, CSNK2A1, SIK2, ANKMY1, NECAB1, FLNB, RAB27B, LCK, PPM1L, PDE3A, PIK3C2B, PIK3C3, GUCY2C, LIN7B, PRKAG1, AP3B2, RAP1A, SRPK3, EPS8L3, FERMT3, MTMR1, PIK3CG, RASL12, STK26, GRB2, WASF1, SORBS3, CENPE, KIF11, ASB12, MTMR3, KIF25, ADCY7, MPDZ, LPCAT1, RHOA, PLA2G4E, RALGPS2, UBE2Q2, CFL1, AVIL, USP5, USP13, PDLIM1, TRIP10, PIK3CA, KIFAP3, EPHB3, EPHA1, EVL, PDIK1L, RACGAP1, MAPK8IP3, PHC3, GIT2, MARK1, DGKE, DVL3, CTNNA3, WNK3, DUSP21, BIN1, PPP4R2, ARHGEF12, ITPKB, PPP2R5E, PRKACG, PARD6A, CYTIP, PTPN6, CHML, CAND1, NIN, AAK1, PTPN5, FKBP8, PHKG1, PRKAG2, WHR1, GSN, BAIAP3, SDCBP, MTMR2, GUCY1A2, TSSK3, RPS6KB1, STK36, GRAP, FER, PIK3R5, NCF4, PLEKHN1, AP2A1, EPHA8, PRKCH, NKIRAS1, GNAO1, PPFIA3, LATS2, PLA2G6, KIF3B, PTPRD, ABI2, RGPD8, RAB35, KIF2C, LIN7C, RAPH1, MYO7A, YES1, ADCY2, USH1G, SH2D2A, VAMP4, PTPRM, SOCS6, GIPC1, CYTH3, WHRN, PSTPIP1, PSD2, CRNN, ARL3, ACVR2A, AIF1, ABLIM1, ARRB1, SIPA1L3, RASGRP4, PDE1A, ZFYVE16, CDK3, AKAP7, RABEP1, RAPGEFL1, MAP3K3, PPP1R12A, FRK, ZFYVE9, RAB32, SSH3, DYRK1A, CGN, EPB41L3, FNBP1L, CETN1, PRF1, RNGTT, SYT1, AKT2, RAB1A, PIP5K1A, STAC, PLS3, SDCBP2, AGFG2, CABLES2, RYR3, PDE1C, AKAP4, ROR1, ARL2, CDKL1, ADCK1, ACTN3, TNKS2, ABL1, HECW1, MAP3K7, PIK3R1, RNF149, TPO, PPM1J, CABP1, GUCA1C, PTPRO, SYT9, APBB1IP, CASKIN1, PPP1R14B, PSKH1, RALGPS1, SAMSN1, ASB3, DGKQ, KRT40, PDLIM7, ARL10, ARHGAP8, NCALD, CDK12, MAPK15, SNAP25, TIAM1, PRKCE, STX5, MELK, USP22, SKAP1, ARHGAP21, RABEP2, IKBKE, PPP1R3D, KIF23, FYCO1, SEC22B, CDK5R2, ZFYVE21, GRK6, FERMT2, TESK2, MTMR4, RASSF1, TXK, STK32A, RHPN2, SH3GLB1, MTMR12, AURKC, RRAGC, NEK10, DOK3, SNPH, MKNK2, DUSP4, EPHA6, PLPP1, OTUB1, PTP4A2, NEK8, JAK1, SYT11, STYXL1, CDC14A, RGS1, BMPR1A, MYLK2, PLAAT1, MAP3K9, PKN2, SH3BP1, KIF3C, TNS1, WNK1, GNA14, MAP3K20, VASP, CDK17, RRAS, RASD2, PMPCA, MCF2L, ITPR3, IPO8, CCNJ, USP3, ANK3, DUSP23, CAV2, PLEKHJ1, UBE4B, MPP1, ARRB2, LASP1, PNPLA7, AP1B1, MTM1, RAB8A, PAK5, AFAP1, RUNDC3A, MX1, KIF16B, PIK3CD, KIFC3, RPS6KB2, STK11, MAP2K1, RAB3IP, CERT1, PLS1, PPP1R13B, LYN, OSBPL7, MAP3K14, PSD, USP28, SH2B3, HPCAL4, SH3BP2, RGS9, DOK1, PATJ, MYH11, CREB1, PPM1M, RPS6KA3, NCS1, GAB3, IQGAP3, PLEKHH1, FGD1, PDE6C, CRKL, FNBP1, TOLLIP, STARD8, GCA, ARF6, HIPK2, CDC42, TBC1D8, ARHGAP26, AXIN2, OSBPL8, CTNNA1, TRIB3, CYTH4, PLEKHA4, PPP1R7, MCF2L2, UBE2N, AMHR2, GUCY1B1, DOK6, RAB18, SHE, AKT3, SNTG1, ANLN, ARL13B, PPP2R2B, CDK5, SRPK2, LMTK3, RAB8B, PPTC7, HIPK1, SYT14, UBE2V2, STXBP6, MARK3, AP2M1, ARL8B, TNS3, SYNE2, KIF1C, CLK4, ASB4, USP15, FGD6, KLC3, CPLANE2, ARL4D, CDKN1A, RAB25, RAB6B, STX10, CHUK, ARPC1B, MYO10, STK3, IRS2, KIF5B, TBL2, RALBP1, RHOU, SNTA1, PLEKHH3, PTPN11, STX8, APBA2, TEC, CNBD2, RUSC1, ESYT2, DYRK2, CALML6, FYB1, PLCB3, ARHGAP29, PTPRR, PTPRN2, ARHGEF11, VAV2, CDKL5, AP2A2, DGKB, SNAP91, PLXNB2, SHD, PDE5A, PTPRK, RIN2, RAB9B, CPNE1, MAP3K11, DGKI, ADCK2, GRB10, SYK, RAB14, DUSP12, PLCZ1, CDK13, ILKAP, PPM1G, PEF1, SEC22C, MYO5C, KIF2A, GAB2, SRGAP3, PLCH1, RGS10, USO1, PTPN21, STK40, RAB11FIP2, ASB1, UBE3A, AKAP9, IPMK, DAPK3, DCLK2, UBAP1, AGAP1, CASS4, ZFYVE1, NEDD4, PLEKHO1, RGS18, MYO18A, PDZD8, DLG1, PPP2R5C, LCP1, PDE4C, RAB2B, RASSF7, LNX1, MUSK, PPP1R16A, CORO2A, CAPG, ACAP1, RAB40B, ARAP1, DCTN2, CILK1, UNG, CDKN2D, CDKN2A, PLCE1, PRKAG3, CDKL3, STAT5A, TRIM23, C2CD5, BMPR1B, PTPN2, RAB23, MYO18B, RAB22A, PLPPR2, FGD3, FLT3, PAK3, PDE4D, NF1, ARHGAP25, MASTL, CAMK2D, ACVR1, PPP1R2C, NDUFS4, PPEF1, YKT6, PTPN23, USP16, PPP2R2C, KDR, KIF18A, MYL2, EFCAB11, OSBPL3, PPM1E, SH3BP4, PALM2AKAP2, FES, DUSP9, UEVLD, PLPP3, OSBPL10, AGFG1, ABI1, WEE1, SMURF2, DMD, GMFB, GNA11, CFAP251, VTI1A, SORBS2, PALS1, RAB29, CARD14, CAMK2B, USP32, SOD1, CCNT1, ARHGEF4, PSKH2, EPS8L1, ASB11, IL16, OPA1, MAP3K19, TAB2, PEX13, EPN1, IP6K2, CHEK2, RHOB, ANK2, RHOT2, NUAK2, PDE7A, PDE3B, UHMK1, RALGDS, RAB13, MAGI3, RAB24, PTPRA, DNMBP, PLCXD2, FARP1, GUCA1A, PACSIN3, GKAP1, PXK, RASGRP3, RANGRF, ARFRP1, PLD3, BUB1, ANKS6, DVL1, MPP3, ABR, OCRL, TYK2, STX1B, SMAP1, KPNA2, GRK7, MAPK3, SPTBN1, ARHGEF7, DBNL, SACM1L, UBE2L3, TNS4, TBC1D3B, SHROOM3, RAF1, SGPP1, WDR75, PLD5, MYO1C, KIF1B, STON2, SORBS1, PTPDC1, MPP7, TESK1, G3BP1, PLEKHB1, CCNE1, FLT1, RALB, CASK, DUSP16, DUSP22, KIF19, SPTB, RIT1, WDFY1, MCTP2, SYT2, SASH3, IP6K1, SOCS3, PTPN12, STX17, NUAK1, RAB27A, TGFBR1, PDZD11, PTPN18, GNA13, GNAI1, FCHSD2, GRK2, PRKD1, EFCAB3, SLC25A25, DGKH, RCVRN, RPS6KA2, PPEF2, IFT27, TLK1, GAPVD1, DRP2, SH3PXD2A, CCNY, ACTN1, SH3RF1, LATS1, DUSP6, PDE11A, STX3, ACTR3, ACVR1C, RASGRP2, PTPRJ, ANXA8, RGS16, CCND3, STK32C, CDKN1B, ARHGAP17, CHM, PRKD3, EFHC1, PDP2, PFN1, TGFBR2, AXIN1, TAB1, KALRN, AHI1, PDE4A, FRMD4A, PKN1, MED16, SAMHD1, PLA2G4C, AGAP2, PINK1, ANXA9, UBE2H, PRKAR2B, DLGAP4, MYL6B, PDE6A, PITPNA, PDE9A, CDK16, CCNI, DOCK10, ADCY3, TSC2, TRIB2, GARNL3, SYN2, PRKAR1A, AKAP1, RYK, TEK, STAMBP, VRK1, ARHGEF5, PTP4A3, SNX33, GUCA1B, RASSF5, CABIN1, CAPN3, MAP4K2, DGKA, STK10, ARHGAP6, RANBP3, SHROOM2, RTKN, GGA2, FARP2, PTPRN, RAB4A, RPH3A, ARAP2, GMFG, ARPC4, KIF15, RGS17, CNBD1, STYX, MYO5A, DOK5, RTKN2, BMX, CTNNAL1, CIT, LRRC1, SGPP2, NEK2, CAPS, OSR1, SFMBT1, PITPNM1, MAST1, DLG2, GOPC, RYR1, PTK7, AREL1, KIF13B, PXDNL, WDR3, SH3GLB2, SGIP1, RAP1B, SNX9, SWAP70, ADCY6, RAB31, GNAZ, AFDN, MYL9, TSSK6, RGS20, ADAP2, SPTA1, RASAL1, GAB1, MAK, MARCKSL1, MAP4K1, PIP5K1B, UBA7, TBK1, PLCXD1, ARAF, ARHGAP9, DGKZ, FGD4, PLK3, RHOV, SPTBN5, RIMS2, RGS2, NEK7, AKAP10, DUOX1, ITK, MAPK11, MAP3K1, YWHAZ, AURKA, KIF9, TYRO3, GNA12, PLD2, DUSP19, ATL2, REM1, RUSC2, ADCY9, NOX5, CLXN, PRKCB, MAP2K6, DOCK4, WASF3, GAP43, CAMK4, NOX1, RCN3, SEC22A, SHANK2, PPP6C, CHN2, ARHGAP5, RAB5A, CSNK1G3, FRS2, STX1A, FERMT1, MAPK10, RUFY2, CDK10, AIF1L, ARFGEF2, ARPC5, GEM, PDPK1, GSK3A, UBR5, PLCB2, RASEF, DLG5, RAP2C, UBA6, USP4, DOC2B, NPHP1, TRIOBP, VCL, NCK1, SYT4, CDK18, GIT1, RBSN, ARFGEF1, RAC2, RGS3, NCF2, PDE1B, MAPK12, CDC42BPB, CAV3, NEK4, AMPH, PIK3R3, ARL4A, ITPKA, CAPSL, RUFY3, DUSP10, ANKRD13A, SHF, MPP4, AP4M1, SNAP29, SEC31B, LCP2, RND2, ANXA4, UBE2V1, CETN2, EIF2AK2, SRPRB, RAB3D, KIF22, CSNK1G1, GNAL, PTPA, ARF4, GGA3, PPP2CA, GPD2, INPP5E, LTK, SCIN, TJP2, DYRK4, MAST2, USP20, ASB14, VCP, CYTH2, CAPN2, DUSP15, ARL14, PRKAA2, PRKACA, PRKCQ, UBE2R2, CDK2, ACVR1B, FAM13B, GIPC2, MSN, MAP3K6, STX6, CAPN1, TSNARE1, SYN3, DOCK9, SGK1, HERC3, EPS8, MICALL2, ITPR1, INPP5A, IQSEC1, PPP3R2, CABP2, SEC23IP, STIM1, RAB39B, RHEBL1, MAP4K4, OSBPL5, MTMR8, CTNNA2, ADAP1, CAPNS2, STK16, RAB3A, EPHA4, RIPK4, ASB10, TSSK2, MICALL1, GDI2, IQCB1, CDK5R1, DNM2, WIPF1, PDLIM4, PPP1CA, RASA2, PLPP2, PTK2B, CALB1, STK4, RAB21, PREX2, OTOF, RPS6KA5, ACAP2, DLC1, PAK1, MCTP1, RAB37, ARHGAP11A, HCLS1, PHC2, PIP5KL1, COQ8A, PRKCI, NEB, HIP1, UBE2A, NUP50, AP1M2, PPP2R3A, MINK1, SCYL2, ATG16L2, RHOD, RAB7B, RPH3AL, GNAI2, HUNK, UBE2G2, PHLDB2, SH3GL3, ZFYVE27, PRKACB, PPM1D, GNB1, PPP2R2A, TRAT1, PDE10A, LIMK2, CAMK2G, NCK2, HOMER2, ARF1, NSF, PLCD3, PLA2G4D, ITGB1BP1, PRP4K, IPO7, SHC1, PLEKHF2, SYNJ2, CPNE5, SH3KBP1, RASAL2, PIK3CB, PPP1R14D, PNCK, EHBP1, EPN3, DUSP11, MAPK1, ARPC2, CPNE2, BMP2K, SH3GL1, KIF20A, PTPN9, NAPA, VSNL1, RASGEF1B, SPTBN2, ARHGAP19, BRSK1, RAC3, KLC2, IRAK3, GIPC3, STK38, RAB40A, EPHB4, ARPC1A, IRAK1, RANBP2, KIF3A, ARPC3, SIT1, PARD6B, RANGAP1, VILL, PSD3, PPP4C, FAM43A, PIK3C2A, YWHAH, CISH, MYO15A, LRSAM1, SRI, SNRK, PACSIN1, EPHA5, PI4KB, RGS14, UNC13B, TP63, ARHGAP35, AKAP8, BTK, EFHD1, SLC25A13, CALML5, RRAGB, MARK2, VIL1, MKNK1, ARL15, AXL, PAK4, DUSP3, DYNC1LI1, PPP1R3B, PPP1R3C, RRAD, PARD6G, SIPA1, TSG101, ARHGEF15, PLCL2, ERN1, EXOC8, CASKIN2, RHOBTB1, STXBP3, CDC7, GRB7, SH2D3A, CNKSR3, SYTL2, RPS6KA4, ARHGEF25, NEDD4L, SMG1, PLXNB3, PPP5C, TBC1D4, CCND1, DSTN, GNAS, PTP4A1, SYTL5, PTPRH, PTEN, PLEKHF1, BAIAP2, MYO1F, MAP4K5, EEF2K, PPP2R5A, NEK3, GNAT2, IRS4, EPS8L2, KIFC1, INPP4A, NQO1, SH2D3C, SARM1, TXLNA, AP1M1, MAPT, NOS3, ESYT1, RAB17, RAB11B, DYSF, PPP2CB, GRK1, UBA1, CDK7, CSNK1E, ARFGAP3, RHPN1, AGAP3, CDK11A, CADPS2, WASF2, DIRAS1, AKAP5, DNAJC27, CD2AP, CYTH1, PTPN14, ARAP3, SHANK1, RIPK1, CDKN1C, MACF1, ZFYVE19, RASA1, USP7, PPFIA1, PP2D1, WDR18, OSBPL11, STAT5B, KIF13A, PPP1R15A, MYL7, ANKS3, MYL3, RAB40C, PPP4R1, PPM1A, PLEKHA8, BRAF, PLPPR4, PIM1, PTPRZ1, ANXA7, DNM3, PPFIA4, ARHGDIA, MYL1, SHC3, RAB5C, ITSN1, TNNI3K, CSNK1G2, IRAK2, SNTB1, GRK5, RIT2, MYL11, RUNDC3B, PDLIM2, MPP2, CAMK1D, PPP2R5D, KIF26A, STX12, CALN1, RGL2, SAR1A, WNK4, ROCK1, MTOR, MAP2K7, RGS5, MAP3K13, DCTN1, RASD1, SPTAN1, MERTK, GRB14, LNX2, PARD3, SYDE1, EPN2, RALGAPA2, SH3YL1, PICK1, SH2D4A, RGL4, PDE4DIP, DEF6, PTPN13, MYO3A, HPCA, STK25, CSNK1D, HIPK3, ARCN1, MYH9, MAP3K4, CCNDBP1, MYOF, CRACR2A, FYN, VRK3, MARK4, ARL1, PDP1, OSTF1, RGL1, CDC14B, NEK11, NRBP1, SCYL3, ACAP3, TSSK4, DGKG, PI4K2B, USP26, RHEB, TNK1, SOCS4, INPPL1, UBE2C, ADCY4, PICALM, ARL8A, ERN2, CACNB4, PTPN1, MYO6, STX11, PRKAA1, TCHHL1, MYO9A, AP3M2, RRAGD, G3BP2, HOMER3, PRKAB2, MAGI1, CDK20, NCKIPSD, PLCG2, RABL6, CCNL1, ARFGAP1, GUK1, WAS, DOK4, FKBPL, DUOX2, DCLK1, SLK, PPP1R14A, PRKCA, TWF2, PRKAR2A, JAK3, USH1C, ILK, CCNG1, NET1, SYT3, GDI1, MAPK13, ARHGEF17, PRKCZ, CHEK1, RIPK3, DIRAS2, PTPRC, RAB3C, MAPK14, STAC3, MAPKAPK3, ARL11, ARL4C, FLNA, UNC13A, STAT4, UBE2D2, CDC42EP2, EZR, MTMR7, CALM2, CPNE4, ANXA1, STX18, MRAS, NLK, SCRIB, KIF14, HPCAL1, RIMS1, ACTR2, PAK6, RAPGEF5, SOS1, CALM1, SGK3, PLEK2, VAMP7, CABP5, RPS6KA1, PPP3R1, STK35, JAK2, PRKG1, RAB11FIP5, RABGAP1, RASSF6, PDLIM5, SASH1, PDLIM3, VAV3, NCF1, RHOF, CLINT1, CDC42EP4, CNKSR1, CAV1, ASB5, NOS1, RIPK2, EEA1, PTPN4, ARHGAP24, RHOQ, RAP2A, PPP1R16B, SYTL4, SYNJ2BP, AP3M1, UCHL1, ARHGAP4, STK33, GUCY2D, SSH1, RPGRIP1, WDFY3, RAPGEF2, UBE2E1, TTK, UBE2D1, CCND2, RAPSN, TNS2, USP6, TRIP12, PHLDA2, SAMD11, PDZD7, CETN3, RAB26, RAB6A, DUSP1, GNAQ, PKN3, CALM3, ECT2, TRIB1, PIM2, EPM2A, STAM, FRMPD2, PPP3CB, RGS4, OSBP2, RASGRF2, PLK1, RAB10, GRIPAP1, INPP5D, UBE2B, AFAP1L2, MYL5, ARHGDIG, PPM1B, PLEC, ITPK1, PPM1H, DUSP14, EIF2AK3, BRSK2, GGA1, MAPK6, ITPKC, ARF5, PLA2G4B, GNB1L, CSNK1A1, ANXA2, MAPK9, PTPN7, AGK, PPP1R1B, RANBP6, PLCB1, RAB20, UCHL3, AP4B1, RYR2, KIF12, HRAS, TAOK2, PTK2, FGR, PPP2R3B, AKAP6, AP1G2, KNDC1, RAB33A, COQ8B, UBE2J2, PTPN22, LAT, UBE2G1, C2CD4C, ANXA13, TNK2, SOCS1, COTL1, ULK1, MYLIP, ARHGAP33, SRPK1, RAP1GDS1, RAB28, PDZK1, FRMPD1, GUCY2F, AP3D1, MOS, ARHGEF19, NAPG, CALU, MATK, BLNK, PTPRE, SH3RF2, HOMER1, AP5M1, RGS12, PLCD1, GMIP, RRAS2, STK17B, ARHGEF10, PRKG2, PARD3B, PLD1, CRK, GRAP2, PPP1R9B, ARHGAP20, IP6K3, STAT6, MAP3K8, ITPR2, STAT3, ASAP3, RAPGEF6, PRKCG, CDC42BPA, INPP5J, YWHAQ, RAB11FIP1, HGS, ANXA3, YWHAB, RABL2A, EPHA2, RAB2A, ANXA10, ROCK2, PITPNC1, SRC, ZAP70, DDR2, PLEKHB2, SAR1B, MAPKAPK5, CABYR, RPS6KL1, RIN1, PLEKHA3, PDE4B, SIPA1L1, LRRC7, SYNJ1, DYNC1LI2, PLEK, NEDD9, MYO1A, AP2B1, PSD4, RABGGTB, SYT5, CDC42EP5, ULK3, MAP3K5, BCAR3, ASB2, PLEKHA6, MAP3K12, GAK, STAP2, SOCS5, EIF2AK1, RASGRF1, DUSP5, RAB38, PLCD4, CDK14, PIP4K2B, KIF4A, SYT13, RAB11A, TTBK2, CIB4, VTI1B, RHOJ, DDR1, DCAF5, KTN1, C2CD2, CLMN, PBK, RAPGEF4, LPCAT2, L3MBTL3, RDX, PPP1R9A, DLGAP2, DNM1L, STXBP1, CAMK1G, ACTN2, PPP3CC, NTRK3, AKAP12, SPTBN4, CAMK2A, ALK, KIF2B, GNAI3, ULK2, KSR2, ARHGAP10, RAB11FIP3, TPTE2, GUCY1A1, PPP1CB, CSK, RND3, CAP2, SPRED1, PDZD2, ARHGAP1, NOSTRIN, CIB3, ARHGEF18, STYK1, OPHN1, PPP1R10, MAP2K5, CDK9, AKAP13, ARF3, RHOH, SRGAP2, PRKD2, CAMKK1, ASAP2, ARHGEF6, MYL6, CDK15, KIFC2, PLCL1, RAB4B, PIP5K1C, TESC, CERK, SHC2, COPB1, SH3TC1, CCNE2, PPP1CC, SNTG2, SHB, PPP1R12B, CAPS2, MAPK7, MAP2K4, MAPKAPK2, MAPK8, DNM1, DUSP18, TPTE, NEK6, CTTN, RASGRP1, AP4E1, RAB3GAP2, YWHAE
Column: gb-2007-8-7-r142-S5.xls-Sheet1-Unnamed_1
Caption: the online version of this manuscript. Additional data file 1 contains Figure S1 to S**5**  Additional data file 5Nucleotide sequences of the designed external (outer) and nested primers for creating Dicer siRNAs targeting 1,920 signaling proteins  Click here for file

Paper: PMC2323231
